Paper: PMC9245058 (part 2 of 2)
Source: Rummagene, which extracts columns of genes from supplementary tables. Genes are given as human symbols even where the study used another organism, and not in the table's order.

Column: mmc3.xlsx-LCC_Qvalue-PG_Genes
Caption: quantified in more than 70% of the samples (Figures 1C, 1D, S1J, S1K, and **Table S2**)  Table S2. List of identified proteins
Genes (1544): QSOX1 SPOCK1 EXT1 GAPDH TMPRSS5 KRT73 CNTN5 NAGLU C1QB AMBP NPTXR CSF2RA PRB2 ADGRB2 HS6ST1 LRP1B NCAM1 CNTN2 SLC45A1 AQP4 AP2B1 UBQLN2 CTSB FLNC HYOU1 SLC39A12 LOXL1 IL1RN MMRN2 UNC5B ARMH4 AHSG AK1 DSC3 NSG2 ESD GALNT18 GPI MRC1 C1QTNF1 BLVRB PCDH7 MDH1 LAIR1 RAN ATP1B2 FGFBP2 PRDX5 APP LGI1 HBB TNC FAM20C LAMP5 AFM SHISA5 CAMK2A PCOLCE2 RAB8B CDH5 NUDT5 PSAT1 FSTL1 LY75 APOL1 SERPINF2 DKK3 PBXIP1 THBS2 GSS MT3 LTBP4 MXRA7 TPBG ZFPL1 COX16 PLD4 FLNB CILP WARS1 EDN3 SEMA4D RELT CHL1 PCMT1 LDHA GAL3ST4 FSTL4 RECK JPT1 PODXL2 LTF LOX COL3A1 MANEAL RNF13 XYLT1 FGB PAPLN COL1A1 SCG5 DPYSL2 KRT10 MUC7 DPT PIGR ST8SIA4 IGSF21 VSTM2A CST4 ORM1 SEMA3B ACTN4 ADAM28 MOXD1 PCDH8 CETP SUMF1 GOT1 LOC102723407 EGFLAM EMILIN3 PTPRS NME3 GALC FCGR3A PSMB1 PIANP PRTN3 GRIA4 FHAD1 MGRN1 ATF6B HEPH PARK7 LSAMP APOC1 CHID1 REG1A MAMDC2 BPIFA2 EPHA10 HBD SPRN BLMH VMO1 ANG PCDH12 CANT1 AEBP1 DSP YIPF3 NECTIN1 NME2 PIP AOC3 KRT77 FLNA F5 LAMC1 CLU IGFBP2 PCSK1 AMY2B SAA1 NEO1 BSG CTSC VSIG4 PTPRZ1 GDF11 RAB4A PVALB SELENOS MATN3 HEXB NQO2 SPARCL1 EFNB3 NIF3L1 ST6GAL2 VIM SORCS1 CADM2 PTPRN2 CPE SGSH LILRA2 RAD23B APOC2 ACO1 NHLRC3 THBS1 VWC2 SEMA4C INAFM2 WBP2 MANEA TALDO1 GLTP F12 SOD3 IGFBPL1 TGFBI C1QA EFCAB14 HBA1 PDGFRB GNPTG FTL CRIP1 CBLN1 UCHL1 PEBP4 DTD1 ALPL APCS GLRX STMN1 CPM SERPINB1 CHST6 NPTX1 CRISP3 SFRP4 HK1 DCBLD2 CPXM2 NPPC HRG FREM2 KIT FAM20A OLFML3 CPB2 SERPINA3 SLC3A2 AGA ATRN JAML PPP5C LGALS3BP GABARAPL1 ST8SIA5 GAA GLA VASN GSTT1 VCAN PDIA6 HAGH NTM LSR VWA1 TNR GPR37 PCSK7 SDCBP CALR ADAM17 ATP1A1 DPP10 CTHRC1 CD55 C1QTNF3 PLOD3 CFH C1QTNF4 FGA SLITRK5 EFNA5 APOD LAYN CAPG HSP90B1 FN1 IMPA1 CAB39L CDH1 HSPG2 ASGR2 MASP2 MIA SULF2 EMILIN1 C1RL PALM PDGFB GPM6A VAPA PDCD6 ADAM11 MAN2A1 SEMA6D TMSB4X GBA1 CACNA2D1 CYB5R3 APOA4 SDK2 POFUT2 FGFR3 GRB2 DCN CTSH MARCKS FAM20B QPCT HPR COMP KRT13 TSKU PEA15 KRT4 TNXB IL6ST NPY AKR1B1 NOTCH3 LFNG C1QL2 CLSTN2 NOTCH2 ARSA ADGRL3 PTPRB ALDOC PON2 CPN1 FLG IGFBP5 DSG2 TIMP1 ADAMTS2 FCGR2A MAG SELENOP SERPINA6 MSLN DLST PTPRT CRTAC1 GDI1 CST1 IGFALS GPX3 MCFD2 FGFR2 CP CRELD1 FBLN7 SELENOW KRT2 ITM2B IDS ITIH1 CDH11 MAN2B2 CPED1 RARRES2 CHI3L1 CST2 SUGT1 ACAN ADAMTSL3 SOD2 F9 B4GALNT1 C6orf120 WLS LRRN1 CAMK2B RUNDC3A S100B CD200 CCK SELENOM CLIC4 PCYOX1 LRPAP1 DDRGK1 ANPEP PLXDC1 SPP1 NCAN BID HSPB1 SPON2 MARCO SIL1 CRIPTO PTMA TAC1 GALNT1 SYT7 CTSZ CNTNAP5 CSPG5 PLXNB2 HPCAL1 PYGM CLEC11A OMG PHOX2B KLK10 GXYLT1 SERPINI1 CBLN4 ROBO1 ICAM2 DMBT1 GSN CSF1 SFRP1 TADA2B STX12 DNASE2 PKD1 PRRG1 PREP LY96 F13A1 EMILIN2 NENF ADGRL2 ICAM1 PPIB NEGR1 SEMA6C TMEM132C NPEPPS CDH6 B3GNT8 PROZ PRDX2 FABP5 ATP1A2 S100A9 PMCH C1QTNF5 HAPLN1 PGLS KNG1 TAFA5 RCN1 IDH1 HBE1 YWHAB HS6ST3 FAIM2 CHST14 ERAP2 TPI1 CEMIP DYNLL2 LPA PCDHAC2 ITIH5 RELN STX1B LIPA ZC4H2 CYRIB CLEC3B PRDX1 S100A4 TXNDC16 DSC1 GAS6 BMP1 EIF3G GOLM1 SLC5A5 LGALS3 PCDHGC3 DES LRP2 HPRT1 FLRT2 NDST1 TMSB10 GNS NAXE PROC ENDOD1 TRHDE ERBB4 TAFA2 IGFBP1 CUTA S100A6 CDH23 SLIT1 KLKB1 PDYN MB TIE1 PAPPA2 PGK1 CDH20 OLFML2A BCHE SST CALB1 MMP14 FAM3A TMEM130 LGMN FLRT1 CD99 PON3 PAMR1 NUTF2 IDUA SMOC1 CDH4 GAP43 MBL2 PRNP TUBB NAGA SIRPA CADM3 GC GRP JCHAIN IGLON5 SERPINB3 UGGT1 PEBP1 CTBS GPC1 MET ATXN1 MGP LGALS1 CACHD1 AGRN SEMA4B GM2A PKM GGCT RFNG LRIG2 ADAMTSL4 MAN2B1 CLMP LIFR GABARAPL2 ERN1 BNC2 SMPDL3A ADAM22 HLA-C FKBP4 FLT3 HYAL1 COL16A1 HLA-DRB1 NPNT NAV1 OGN PLA2G15 PCDHGC5 BMP5 FAM174A COLEC11 CNTN1 NLGN1 SCGB1D2 PLOD1 CARTPT CD163 PLXNA2 ARHGDIA TNFRSF12A GNB1 NICOL1 DDB1 KRT23 ADAMTS1 CRELD2 RTN4RL2 HABP2 VNN1 MYH9 TNFSF12 BCAM TTR IGFBP3 AGT NLGN3 VGF ENO2 LYSMD3 B2M RCN2 HDHD2 ENPP2 POMC ELN LRG1 AOAH RTBDN H4C1 PGAM2 SPOCK2 DSG1 ATOX1 HTRA1 SORT1 B4GALT3 PTPRU KREMEN1 PCOLCE CEL HLA-DPA1 SDK1 GANAB EPHA5 PEPD CNTFR STMN3 ADAMDEC1 FUCA1 PRRT1 INAFM1 CHRD PRDX6 MPZL1 NDRG2 CCDC126 ANGPTL7 SLC38A10 OTOF CPN2 PCSK9 PLXNB3 MAN1A2 FDPS NRXN2 PCSK1N CBLN2 MYOC B3GAT3 MANSC1 RNASE4 CNTN4 PODN MAN2A2 KRT3 CDH18 CCER2 ADAMTS4 PCDH9 ADAMTS3 GALNT2 CHGA IL1RAP RNASET2 CFD CREG1 ST13 CALU SIRPB1 SPOCK3 CFI ST6GALNAC2 ME1 RNF11 ST6GALNAC1 SERPINB12 LRP8 NELL2 B3GNT7 C8A PLXNB1 ZG16B CBR1 GOT2 CD44 GOLIM4 CA11 AGRP MPZ APOH FAH MSN ADH1B SKP1 ARHGDIB IGF2 MINPP1 COL4A1 ECRG4 LRRC4 MERTK CSPG4 PPT1 CFHR1 B4GALNT4 GLG1 ENPP5 VWF SERPINA10 ABI3BP STAB1 LINGO1 PGLYRP2 HSPB6 NETO1 CLUL1 MMP2 FGG MELTF C9 ACP6 ACP2 AXL PSMA7 C1QL3 HPX CA1 METRNL BACE1 HP TGFBR3 CACNA2D2 SNCG ADAM23 KCTD12 C1GALT1 BPNT2 RTN4R NSF UBR4 NLGN2 GLO1 C6 LRFN2 SERPINA5 LCN2 CTSF FZD6 APOB GPLD1 BCAN PROS1 PDGFD HMCN1 DNM1 PSME1 TMEM25 SEMA3G COL5A2 GALNT13 TRIL KIAA0319 PCDH17 SCRG1 EPRS1 NXPH4 MYDGF C7 RBP4 OLFML1 SERPING1 C5 SLITRK1 DPP7 TXNDC5 ENPP4 TMEM132D COL21A1 SEMA7A SCN3B RDX ENO1 FBLN2 MANF GALNT6 CPVL LMAN2 C4BPA SERPINA1 ATRNL1 CD14 TAC3 LHPP COL4A2 ATP6AP1 C1R SOD1 FSCN1 XXYLT1 CNTN3 CHAD ENO3 HLA-DRA SUMF2 PLXDC2 SPARC PRDX3 C6orf58 ALCAM WDR1 SLC12A2 ULBP2 A4GALT COL18A1 SELENBP1 FAM234B RTTN GASK1A ACHE PFN2 SHISA6 CHST15 NTNG1 ITIH3 PGAM1 SF3A1 BMP7 CFHR3 CD99L2 PRSS23 CALML5 MAPT AIF1 FCN3 SCN4B EPDR1 NKPD1 MCAM PTPRN C4A C8G FHL1 KRT17 FXYD6 UBE2V2 DMKN CD33 ECM1 METRN CLN5 TPP1 ACP1 FRZB GPR37L1 COTL1 EXTL3 OAF ORM2 IGFBP4 SLITRK3 FAM3C THY1 KIAA0319L TFRC SNCB PZP GALNT16 SNED1 SLITRK4 NRP2 BGN LRP1 CADM4 ANTXR1 PLD3 CA2 OMD SMPD1 ABHD14A PPIA DCBLD1 CYTL1 THBS4 BASP1 HGFAC CDH8 MAN1B1 SERPINF1 HEG1 FSTL5 FGL2 ZP2 FBLN1 MATN2 NXPH2 CD74 C16orf89 PLA2G7 LCAT CPLX2 SDF4 ADGRB3 GPNMB RNH1 TMEM59L MANBA CSTA KRT19 PCSK2 SERPINB6 PDIA4 C3AR1 CNTN6 ATP1B1 PRL JAM2 PRRT2 PILRA SHBG RIDA PRELP COL28A1 TRH FAM234A ITM2A PRKAR1A CNTNAP3 VSTM2B CDH9 PROCR SEMA3A PCDH19 ANGPTL1 WFIKKN2 DYNLL1 MSTN PPIC JAM3 CD84 GOLM2 MASP1 MOG EFNA3 DPP3 CELSR2 HLA-A SCG2 PRSS1 NXPH3 GLB1 LAMP1 LYVE1 SPRING1 MMP3 B4GALT2 LCP1 PTGDS CDH2 LAMB1 SEMA3E POF1B ADA2 HSPA5 KRT6B ECM2 SORCS2 FBN1 MARCKSL1 PCDHA10 LRIG1 CHGB ATP1A3 NDRG1 LZTS1 ERAP1 CHSY3 SLC39A10 CHRDL1 QDPR TAGLN LRRC4B LNPEP RBP3 GASK1B GPC6 SEMA6A SUSD5 GFAP LRTM2 CA4 CXCL12 GREM1 SCN1B MFGE8 ITGB2 FITM1 PTPRR SYT11 APLP1 AZGP1 PGM1 MGAT2 LMLN LPL KRT6A CGREF1 CA6 DNPH1 MRC2 GALE POSTN OLFM1 HSPE1 CFHR2 SCN2B NTRK3 PTPRG FIBIN A1BG MGAT3 FKBP1A CHIT1 UNC5D LILRB4 CPXM1 S100A13 LMAN1 CPQ AHNAK PGRMC1 ALDOA YWHAE THSD4 SEZ6 COL5A1 KRT6C LUM SPINT2 CFB ADCYAP1 TMED4 SLC24A2 SPINT1 SAA4 TOR1AIP1 KLK6 GSTP1 CHI3L2 IGSF8 NCAM2 ST6GALNAC5 B4GAT1 FCGBP C3 GALNT10 QSOX2 GNAS NFASC SDC2 GALNT7 ACVR1B SMOC2 SEMA3F PIK3IP1 ENPP6 MDH2 ALAD SFTPB P4HB SSC5D LAMA4 PITHD1 NPC2 CASP14 SLITRK6 ELFN2 TKT TIMP2 JUP SEMA6B SH3BGRL3 UNC5C GALNT15 MAN1A1 MIA3 HSP90AA1 HHIPL1 MIF EFEMP1 FRRS1L SELENOF ALDH1A1 TF EPHA4 KCNE5 FCGRT IFI30 SERPINE2 BRINP1 CLIC1 LTBP1 CYCS PRAP1 CA14 CDH13 APOC4 SORCS3 VTN PRH1 POFUT4 GALNS ART3 DIPK1C CRYM PCDH10 YWHAG FLG2 COL12A1 EPHB6 CST3 SERPINA7 ACYP2 TCN2 HSPA9 SH3BGRL CDH22 GPC4 PTPRC IFT74 LRRTM2 POMGNT1 GALNT17 LAMC3 PNP CTSS TOLLIP IGLL1 SELL PTPRD NELL1 ARG1 GPR180 AJAP1 DIPK2B L1CAM NECTIN2 IGSF1 LOXL3 TARS1 ASAH1 SMPDL3B AKR1C1 RGN KRT9 UBQLN1 CADM1 CNTNAP2 AMPH EFNA1 CDH7 SRGN NCR3LG1 HIBADH TMED9 PNOC TXNDC17 HSPA13 PVR PLG GLOD4 VLDLR ICOSLG PRCP NRCAM HRNR YWHAZ KRT5 CKB WSCD1 COL6A3 TPPP3 DCC SIAE CD59 HLA-DPB1 RGMA LAMA2 SCUBE2 TGM3 MEGF8 NSG1 PLA1A ITIH4 GLDN TNFRSF21 GGH MMRN1 IGF2R TMEM198 ST8SIA3 NPTX2 COL1A2 PAM CRABP1 PMFBP1 CNDP1 SEMA4A EPHA7 PSMA6 ICAM5 TMEM132B COCH MGAT4A GSR STC2 MAN1C1 MYL6 SHH CTSO NRN1 TMEM132E GDI2 NPDC1 APOE NRXN1 ADAM10 MGAT1 CD248 CRYAB PDZD7 FBLN5 PTPRK TBCA ANGPTL4 TYRO3 CD9 LDHB CALY KLK11 A2M PFN1 CLCNKB TENM1 VCAM1 NCSTN PCP4 PCDH1 CXADR LINGO3 JAG1 SERPINA4 FUCA2 CKM SEZ6L PLBD2 DAG1 SEC23IP PRRT3 EFNB1 FMOD ABHD14B FGFR1 MXRA8 CHST10 CD5L GFRA1 SPESP1 ADAMTS8 LAMP2 KRT14 SEZ6L2 B3GALNT1 GGT7 CXCL16 B4GALT1 IL18BP EXTL2 ISLR NEU1 NTRK1 SERPIND1 COL6A1 C1GALT1C1 PDIA3 MDGA1 SEMA3C B3GNT9 CNR1 OPCML HLA-B FAT2 PTPRF DDR1 ERP44 BMP6 TGOLN2 GSTO1 LY6H CDH10 LCN1 SQSTM1 LBP DGCR2 CTSD CLSTN1 DNAJC3 GMFB PI16 TXN ITIH2 ERBB3 NUCB2 DPP6 CSTB CAMK2G SLITRK2 TREM2 FABP3 NXPH1 DDAH2 CHST1 APOF ADGRG1 ASTN1 TWSG1 MMP17 LOC102724971 ALB NTRK2 GALNT11 CAT F2 CPA4 CBLN3 CPZ SPINK6 KIAA1549L ANXA5 MESD GRN C4B SORL1 ATP6AP2 CLSTN3 CD276 WNT4 WIF1 ASPH RGMB DLD VWA7 SLC39A6 SECTM1 SYT1 LAMA5 ADIPOQ C11orf87 SHISA7 CAMK2D TGFBR2 NRP1 LTBP2 SPON1 IGFBP7 FETUB RNASE2 LYNX1 EFNB2 LYZ PRDX4 ADAMTS16 NME1 FAM171A1 ASPRV1 H6PD LPO C2 KRT16 EXT2 KRT1 SERPINC1 LRTM1 BTD GFRA2 FUT8 PTK7 CACNA2D3 BST2 WFDC1 CRP KITLG COL15A1 ESYT1 ANGPTL2 OLFM2 DBH NID1 NT5E MEGF9 PSAP OTUB1 SARAF SCGB3A2 CPD CMPK1 OSCAR ADGRB1 HEXA NUCB1 MLEC HAPLN2 BST1 PXDN TMEM132A NDRG4 CAPN1 ADGRL1 PLEKHB1 PTPRJ MFAP4 PLS3 UQCC4 ROBO4 MST1 SLC1A2 EDIL3 MDGA2 GRIA2 CNTNAP4 HSPD1 APOM UBE2N COL6A2 ST3GAL6 PTPRM SBSN APOA2 PDGFA VIP RNASE6 DSC2 DDAH1 APOA1 PRB1 DNER DCD PRG4 OSMR MGAT5 IGFBP6 HAVCR2 SCG3 CST6 CCL14 ANXA1 ADM C8B NID2 ISLR2 ITGB1 KRT78 FAT1 LRP11 PLTP AMY1A PENK COLEC12 NECTIN3 CHST12 CSF1R ARSG CTSA LAMB2 PYCARD APOC3 CPB1 F13B C1QC ARHGAP8 FABP4 CARHSP1 F11 BDNF EIF5A ABCA2 EGFR GPR158 ROBO2 SCUBE1 FTH1 UBE2L3 ANXA2 KRT80 ACE ST3GAL1 AARS1 HEPACAM CD109 HSPA8 C1S B3GNT2 CPAMD8 NPTN APMAP CALB2 CASP8 GJA1 S100A7 CA10 EFEMP2 ACYP1 HAPLN4 PON1 CANX ENTPD6 SYT2 APLP2 ST6GAL1 NRXN3 GPD1 RNASE1 RTN4RL1 HNRNPD COL14A1 ADAM9 PRKCSH PDGFRA F10 GSTM2 PLXNA1 NBL1 CA3 CAP2 GDA ESAM S100A8 CDH15 GALNT5 CHST3 PTN CCN3 DBI CFL1 SERPINE1 SGCE CTSL CST5 ADAM15

Column: mmc3.xlsx-HBS_Qvalue-PG_Genes
Caption: quantified in more than 70% of the samples (Figures 1C, 1D, S1J, S1K, and **Table S2**)  Table S2. List of identified proteins
Genes (1425): KRT1 PFN1 DLD RFNG COL1A1 CLIC4 LAMP5 APOM SERPINA7 CXADR RTN4R DAG1 CST6 CLUL1 ERAP2 PDCD6 SARAF SEMA3F CEL ALDOA SHISA7 PTPRC ADA2 SIAE F13A1 UNC5B GAP43 BMP1 EGFR CD33 CUTA TBCA IGFBP6 LRP1 TMEM132A TENM4 LINGO1 RNASE4 UCHL1 GGH DDAH1 POMGNT1 SECTM1 CRELD1 GSTP1 SEMA6D C1QB GALNT1 CD5L CNTN5 HNRNPK SH3BGRL TREM2 JUP TOMM5 STMN1 ENPP2 EFNB1 LRRC4B PROC PDYN C6 CD163 ALDH7A1 PSMA6 C1S STC2 FGFR1 ADAM22 FCGR3A SULF2 C1R UBL4A LMAN2 CLSTN2 ALCAM KLK11 COL12A1 ADRA1A IGF2 BCAN TIMP1 HK1 GALNS PZP RELCH HAVCR2 PCDHGC3 HTRA1 CFHR3 KRT6C PNOC ADGRG1 ITM2B NTRK2 F5 CDH22 FTH1 PLXDC2 CNDP1 SHISA6 C8A SCN4B CNTNAP3 PVALB MMP14 IGFBP2 F10 EMILIN1 IGFBP5 P4HB HSPG2 TPM3 BTBD7 LGMN EPHA7 ANTXR1 VNN1 ALB LAMP1 CRIP2 B4GALT1 BPNT2 PDGFRB DNER NTNG1 B4GALNT4 PEBP4 AZGP1 ORM1 LAMC3 NEO1 LGALS3 FUCA2 NRP2 FKBP1A LRPPRC CTSO CNTNAP2 MGAT2 FCGRT CTSV ABHD14A WFDC1 CTSD HYOU1 MMP3 ADAM23 CHST15 GDI1 ANPEP BNC2 CNTN1 PCDH1 SST QDPR SELENOM BACE1 CACNA2D1 ADGRL2 AK1 MSLN EFNB3 GMFB YIPF3 SORCS1 APOH S100A4 PSMA7 RTBDN CETP TNFRSF21 TNFSF12 ICAM5 PCDH17 APOB NPTX1 FSCN1 CFHR2 EXTL2 SDCBP HS6ST1 DPP10 ENPP6 NECTIN3 PGBDF RBP3 PLG CACHD1 F2 DCC LRRC4 PCSK1 SLC5A5 LBP ENPP4 PCP4 NAV1 PRELP NPPC APMAP CPB2 CFHR1 SERPINE2 CFB SLITRK3 DDX3X DCTN1 KRT16 XXYLT1 KREMEN1 ARSA MANEAL PCDHGC5 CDH1 LTBP2 PODXL2 CBLN4 ADGRB2 ISLR2 GDF11 PTPRD MMP16 GLB1 LOXL3 CDH4 FAM120B TGFBI GBA1 MANEA FRZB FAM20B NXPH1 TPBG OSMR GALC C8B PTPRT KRT6A PTPRF C11orf87 LGALS3BP KLK6 ST3GAL6 DYNLL2 BTD SAA4 SYT11 FUCA1 SEMA6A IGLL1 RNASE1 CSPG4 CFI QPCT TKT IGFBP4 GPX3 SEZ6L AMY2A NCAN LAMA4 MMP17 CA2 CRISP3 YWHAE CSF1R MIA HGFAC CDH10 ATP1B3 SLC35D4 CELSR2 PDGFA ACE LRPAP1 APCS TMEM132B CTTN GALNT15 PLXNB2 COL15A1 FBN1 DDR1 TNXB ATP6AP2 LY6H MYOC CCT2 CPLX2 CA10 LGALS1 NTRK3 EFNA5 S100A7 FLT4 WBP2 HDHD2 NPY NUDT5 CSTB ZNF844 SDF4 CPN1 CFH CASP14 CD14 LDHB DSC2 MEGF9 KCNE5 RECK PTPRG FN1 GALNT6 HLA-C RPS27A DSC3 MBL2 HEG1 APOL1 SERPINB8 PRDX6 C16orf89 KIAA1549L MGAT3 COL6A1 SCN3B HSPA13 PGK1 GSS ARSG JCHAIN NXPH4 ADAM11 PRCP OSCAR CBLN3 SFXN3 SAE1 CHRD SELENOF SPINT2 BLVRB LTBP1 PARK7 SYT1 AHNAK WNK1 AMY2B COL21A1 KCTD12 FMOD GALNT17 LY75 B3GALNT1 SORL1 SEMA7A ELN CTSC HRG NBL1 MATN2 SERPINE1 SRGN FAM3A OGN PLTP GNAS UBE2V2 CNTN4 XK MGAT1 LMTK2 HSP90AB1 SLIT1 NXPH2 C1QTNF3 PRND ISLR COL18A1 CDH6 CDH18 PCSK9 GDA CPE VCL LYZ PDGFRA PCDH10 PIGR MESD SPON1 NHLRC3 CCDC85A ZC4H2 MINDY4B CD58 MSN DMKN GASK1A LOX ICAM2 GSR SIL1 LINGO3 GJA1 OTUB1 FAT3 EFNA3 ACYP2 AQP4 GPC6 AASDHPPT SOD3 LPA GOLM1 MGAT5 STPG4 SLC24A2 HEXB AOC3 C1QC DSG1 MATN3 ST8SIA5 RGMB MPZ CHGB DCD TGFB1 FITM1 MASP1 CCL18 PPIB KRT13 ST6GALNAC2 SERPINC1 GALNT16 GNS PLA2G7 LCAT EXT2 FABP5 FAIM2 SLITRK1 PDGFB LRFN2 EPHA10 NEGR1 FBLN1 GRN CLSTN1 FLRT2 CHID1 SEMA6C VSTM2B GPR37 LYNX1 MFGE8 NRP1 NSG1 SPEN PSMD2 PLXDC1 PLBD2 RAD23B PDZD2 NCSTN SERPINA4 SLC4A1 SEMA3G MAPT RGMA OAF PRDX1 CLEC3B GM2A PROZ LAIR1 LAIR2 FBLN2 YWHAZ SERPINA6 SLC3A2 PEPD PCDHA10 MYOF SERPINF1 PHOX2B SPOCK3 UNC79 CYCS CDH2 HIBADH SORT1 CD59 VSIG4 OLFML1 HAGH TNR LHPP CCK CPQ LCP1 GOLM2 GALNT18 CTBS MFN2 EIF4G2 ASAH1 CRMP1 VPS13A SPON2 ECRG4 RBP4 HBD SOD2 TMEM132C HEPACAM CTSF PODN NCR3LG1 EVI2A ACHE CREG1 KNG1 DDX24 SLC22A14 COL5A1 APOA4 S100A6 PAPPA2 SMPDL3B WWC2 CAT NRXN2 GALNT10 VWF CACNA2D3 POF1B PITHD1 LRRTM2 CXCL12 CHRDL1 IGSF21 CPM DPP7 WFIKKN2 FGB GPR180 PTPRK PAMR1 UFM1 PREP POSTN CALB1 PAM PRG4 CTSS CALR PCDH7 CADM3 TTC39A NELL2 TWSG1 EXT1 CFAP44 COL5A2 THSD4 GPI SHBG EIF3A SLITRK2 BCAM ADM DPT ITIH1 LSR CHCT1 VMO1 CACNA2D2 APOD IGFBP3 NID1 C1QA CALU VTN PEBP1 TYRO3 CDH8 ATP1B1 SERPINA5 CBR1 ENTPD6 SIRPA MELTF BCHE CCN3 CD200 LAMB2 ROBO2 MAN2B2 LOC102724971 CKB SCRG1 NPNT CSTA LAP3 DDB1 NPTXR TIMP2 MRC2 SYT7 LMAN1 PRL FHAD1 IGFALS AGTR1 HPX CNOT12 CDH11 CGREF1 MAN1B1 HSPA8 TMEM59L TRHDE SOD1 LAMP2 GABARAPL1 LCN2 PLXNA1 PARP2 ECM2 SNED1 SMOC1 COL1A2 APLP2 MAG ADGRB1 FSTL4 ENO2 ZGRF1 CHAD CA11 ATP6AP1 RNF13 OMD SPINT1 PILRA PPIC GANAB MMP2 MCAM GAPDH C9 IMPA1 NAXE FAT2 MYL1 COL6A2 KITLG HBA1 CPXM2 CHST10 ADAM15 UNC5D AK4 SELENOP MYO7B CSF2RA PLD3 METRN SMOC2 A1BG NDRG2 NDST1 CDH15 S100A9 CAMK2B HYAL1 CLIC1 VSTM2A ADGRB3 FSTL5 PKM WDR1 SERPIND1 OMG ADAMTSL3 NICOL1 SERPINA3 MAN2A1 LUM TNFRSF10B PRSS8 LFNG PTPRM RTN4RL1 PLOD1 APLP1 TMSB4X SPARCL1 GRIA4 RIDA BLMH TNC SEMA3E GLOD4 GLRX VWC2 JAML IDS SEZ6 CYTL1 AXL PTCHD3 NRCAM NLGN1 MFAP4 SMPDL3A CAPG SCUBE2 MIF CCER2 THBS4 HLA-B GPR37L1 FLG2 ACP2 DNASE2 SORCS3 RDX PCDH19 KIAA0319L PGAM1 NCAM1 CDH13 HAPLN4 PRSS1 ATP1B2 MAN1C1 B3GNT8 CDC5L PSAT1 GPLD1 CAMK2A MARCO AJAP1 SHH C1QL3 B4GALT3 CKM PDIA4 CP FGL2 BDNF CZIB PTPRZ1 WSCD1 ATP1A1 AMBP PRRG1 PTPRR SPP1 PLS3 MLEC PROS1 SPARC C3 PPIA SEMA3B NPC2 ITIH5 CD109 POFUT4 FABP3 DLST TJP3 MOG C1RL KIT VIM CALML5 ADARB1 F11 CC2D2B GLG1 ACAA2 AP2B1 GSTO1 VWA1 PRH1 NPEPPS CHIT1 VIP ASTN1 SNCB CA1 DPP6 SLC39A12 TAGLN TGFB2 MASP2 ITIH3 CARTPT CCDC97 FKBP4 HPR IGFBPL1 PIK3IP1 LAMA5 CNTN2 CSMD2 EFCAB14 C8G CLN5 ALDOC CHL1 THBS1 LIPA ACP3 YTHDC2 LRTM2 NOTCH3 DYNLL1 STAB1 TMEM132D GNPTG CEP192 MIA3 GSN GOT2 GPR158 MXRA8 CADM1 VAPA CCL14 NPDC1 MXRA7 DKK3 NECTIN1 PLD4 SLC39A6 PGRMC1 SCG3 COMP ANG ADGRL1 DCBLD2 SEMA4B GASK1B PCDHAC2 PSMA1 C1QTNF1 HEXA SUMF2 EFEMP1 IL18BP DNAJC3 B3GNT2 RSU1 KRT3 CHST14 LOC102723407 KRT14 PON1 GC LY96 ADAMTS2 SRBD1 ENDOD1 EFNB2 COLEC12 TXN HRNR WLS SELL STT3B DSC1 ALDH1A1 SSC5D HBB PCOLCE YWHAB RNASET2 SPOCK2 CFD DCHS1 ANGPTL7 NAGA FCGR2A FGFBP2 NME3 HADH MST1 DHX30 UBA6 CLMP HSP90B1 AMY1A SERPINA1 PRAP1 TOP2A FLG GALE SELENOS NPTX2 LTA4H NSF CPB1 MT3 ST6GAL2 HSPD1 TCN2 SF3A1 COCH CTSL MGP SEMA4D SLC39A10 PI16 FAM3C OLFM1 GALNT7 TOX2 YWHAH AFM VWA7 UBE2N ASPH CAMK2G GRB2 FTL PRNP HAPLN2 IGFBP7 IDH1 FGG SEMA3C NTM PBXIP1 B3GAT3 L1CAM RNASE2 ACAN ADIRF GGT7 EPHA4 HS6ST3 SEMA3A SERPINB3 MSTN TPR CADM2 BMS1 PMM2 SEC23IP RCN2 MRC1 C4A FOLR2 CRP CRYM GLDN CA4 TMPRSS5 SEZ6L2 OPCML APOE TMEM198 DCBLD1 SLF1 KLK10 FGA CHST1 KRT2 COL6A3 MYDGF INAFM2 STUB1 CFL1 ADAMTS8 CNTNAP4 COL4A1 MBP UBR1 RTTN OLFML2A PGLYRP2 HNRNPF DBI SFRP4 FSTL1 APOF ARFIP1 ENO1 ADIPOQ SUSD5 DSP SCGB3A2 YWHAG MAN2B1 OLFM2 NUCB2 IL1RAP C4BPA MET FAM20C LTBP4 MINPP1 TRABD VASN FBLN7 LDHA S100B ANXA2 COL4A2 NAGLU JAM2 FBLN5 C7 F13B CALB2 PRKCSH KRT10 ITIH4 SERPINB1 ABHD14B TGFBR3 TGOLN2 PTPRU ADAM28 KRT71 PDIA6 QSOX2 AHSG SLITRK4 PCDH9 CXCL16 CDH20 ITIH2 C1QTNF5 SEMA6B COL14A1 CD276 NID2 CHI3L2 GOLIM4 MANSC1 LRG1 GREM1 PLOD3 SGCE TMED4 LILRB4 SERPINI1 PPT1 GALNT13 SERPINB6 DSTN ELFN2 F9 GPM6A LILRA2 BGN JAG1 NUTF2 TTR KRT78 CTSZ COL3A1 PPM1L B4GAT1 SNX4 A2M CDH5 MMRN2 GOT1 TMEM25 CRIP1 CA14 PAPLN ICOSLG NXPH3 FAT1 AGRN PVR CSPG5 KRT4 NECTIN2 ZP2 FGFR3 TMEM132E RNASE6 SIGLEC14 HSPA4 MDGA1 PTPRJ CYP27C1 NOTCH2 TWF2 CFAP91 ARHGDIA PLXNA2 APOC2 PTPRN IGSF1 DGCR2 CSF1 PCMT1 RGN LRIG2 PRRT3 TAC3 EPPK1 APOA5 IGSF8 ESAM KRT6B S100A7A KIAA0319 BSG RNASEH2B H2AX MDN1 MB ANKRD42 CNTFR TPI1 CTSB MCFD2 UBE2L3 ERBB4 BID HSPB1 RCN1 KRT5 MPHOSPH10 SKP1 CTNNB1 DIPK1C CLSTN3 TGFBR2 EDIL3 TFRC GPR107 PIP MXRA5 NDRG4 NPTN CADM4 CANT1 PSMB1 TXNDC17 LYVE1 MDH1 CTSA EMILIN3 S100A8 HLA-DRB1 TOR3A PRSS23 C2 FRRS1L LTF EPHB6 CDH7 DCN RPL11 ABCA2 HLA-A EFNA1 ANXA5 ARMH4 PLA2G15 CD55 CEMIP C5 MYH9 GINS4 CPD CANX FAM171B KRT17 HSPA5 APOC1 CD248 RELN GFRA1 UNC5C NLGN3 BMP7 PEA15 RELT CD99L2 SCN2B ADAM10 ZNF407 PHF6 ERBB3 MAN2A2 FLNC NTRK1 SPOCK1 PLXNB1 SPRING1 DBH ESD TALDO1 KRT18 MARCKS OLFML3 LMNA GLO1 PCSK2 CD44 RNF11 B3GNT9 PLEKHB1 ROBO1 MDH2 GPC1 ATRN GALNT5 CHI3L1 NENF GFRA2 CPVL KLKB1 DPP3 ST8SIA4 NME2 RARRES2 RNH1 GALNT2 SCG2 CCDC126 SLC38A10 SELENBP1 NRXN1 FETUB AGA MEGF8 ADAMTS1 IGF2R KRT9 CNTNAP5 CA3 PGM1 A4GALT SNCG LAMC1 ADGRL3 ST8SIA3 NCAM2 PTPRN2 NELL1 MDGA2 VGF COTL1 FCGBP KRT7 RTN4RL2 ESYT1 TPP1 CD84 PRDX4 XYLT1 ORM2 SMPD1 TAC1 SAA1 MAN1A2 CRTAC1 PON3 NLGN2 LAYN PRRT1 SLITRK5 PSAP IFI30 VCAM1 ERAP1 TMEM130 IL6ST SDC2 MCM3 PCYOX1 CLEC11A F12 ART3 AEBP1 C4B KRT77 PTPRS BASP1 SBSN PCSK1N PENK VCAN DPYSL2 TUBB4B FGFR2 ECM1 CNTN3 DSG2 CNDP2 ABI3BP PCDH8 ARHGDIB H4C1 REG3A C3AR1 HSP90AA1 LRP1B MAN1A1 MANF CTSH PYGM SCG5 APOA1 NRN1 PROCR C1orf56 S100A13 IGLON5 CST3 CTHRC1 MANBA LIG1 CD9 CHGA ADAM9 ST6GALNAC1 ICAM1 BST1 CNTN6 FLNA ANGPTL2 SORCS2 ACOT7 CDH9 UBQLN1 B2M SERPINF2 HP CD99 LAMA2 FAM174A CPN2 ASGR2 EPDR1 CBLN1 CILP FAM20A GCHFR QSOX1 PPP5C BRINP1 COL16A1 GABARAPL2 PLIN3 B4GALNT1 FLRT1 DTD1 SEMG1 APOC3 MERTK TUBA1B ATP1A2 SERPINA10 THBS2 CLU PRKDC GPC4 ADAMTS4 LSAMP EDN3 FXYD6 CLUH GDI2 PTGDS PDIA3 CALY NME1 SCN1B LRP8 PLXNB3 HPRT1 GAA EFEMP2 SERPING1 ERN1 FAM171A1 AGT ADAMDEC1 NUCB1 NRXN3 NFASC HABP2 METRNL RAB8B CHST6 HSPE1 TF NEU1 APP PDIA2 LAMB1 CBLN2 GAS6 SH3BGRL3 PRRT2 C1QTNF4 THY1 APOA2 BRWD1 EIF5A PRDX2 COL28A1 FABP4 HLA-DRA LRP11 ENPP5
